Paper: PMC12721125 (part 59 of 164)
Source: Rummagene, which extracts columns of genes from supplementary tables. Genes are given as human symbols even where the study used another organism, and not in the table's order.

Column: peerj-13-20467-s006.xlsx-c5_go_v2023_2_Hs_symbols-Unnamed_148
Genes (1100): NAB2, CDKN1B, RHOA, IL1B, ATP2C1, PDE5A, ISG20, F2RL1, CLK3, SLC2A5, RORA, B2M, NCF1, CAMK2B, SOX2, IGFBP3, CACTIN, CARD8, ST8SIA1, CPAP, HACL1, BRAP, PSRC1, ZBTB20, ITPR1, ATF4, ULBP2, GPRASP2, BRINP2, RRAGD, MMP14, GNB5, GPD1L, HLA-E, DNAAF4, CD93, SESN2, SPEF1, IHO1, CD69, YTHDF2, DDB1, PTPRN, DZIP1, CACNB3, ARRDC3, DAZ1, HNRNPL, SYNCRIP, RIPK2, OTX1, NFE2L2, CDK5, NSF, DIS3, CDK4, NDRG1, WWTR1, SDHA, SIRT2, PTPN12, IGFBP2, SRC, DDX3X, CACNG8, RASGRP2, C2CD5, TBCD, CYP4B1, YIPF1, BCAP31, CAT, TREM1, HOXA6, LARGE2, STXBP3, QRFP, SH3BGRL3, RABGEF1, MT-ND4L, NIPBL, B4GALT2, KCNE1, PPP6C, NAALAD2, EXOC8, CYBA, CALM2, TFRC, SPI1, MAPK15, CD1E, PLPP6, IL18, SGF29, UCN, EZHIP, SNAI2, TTC8, PNLDC1, TTBK1, SEMG1, FMR1, PCLO, NGDN, IGF2R, GPRC6A, WDR24, VSNL1, CTSL, TSKS, NIPSNAP2, VEGFA, MECP2, NEK10, JAK3, BRD7, GLI3, TAPT1, DNAJC30, NSG1, CX3CL1, CSAD, XIAP, TBL2, COL4A2, FANCB, MAP1LC3C, CD28, ID2, DEFB130A, ITGA2, JAK2, PENK, NCAPH2, CDC42EP1, SORBS2, FZD7, GBP2, LMNA, AK8, JUNB, FUT2, RNF212, CSHL1, SLC6A8, FGF2, LRRTM1, SPACA5B, GGTLC3, ROPN1B, DDR2, COLEC10, SPAG9, PRPF3, XRCC6, BMPR1A, ROCK1, TRAP1, EPX, PRKX, POLQ, EXOSC5, PTPA, NDNF, FOXO1, DDX49, CAD, IL24, FOSL2, CLOCK, LCE3C, PTRHD1, CHMP2A, NFE2, MIS12, BRIP1, NR1H4, ONECUT2, PLAUR, EPHA6, CCL25, SPHK2, TIMM10B, GAMT, SRY, METTL3, GREM1, FGA, IL7R, TNFSF11, RRP1B, VDAC1, TBC1D10C, EDN1, HOMER1, SDE2, LIPA, TWF2, THG1L, NT5C, PTGER3, COL27A1, RASGRP1, PCGF5, SLC9B1, CRIPTO, RBBP4, MYO7A, ATP6V0C, CRKL, EMX1, TMSB4X, JPH3, CCL11, TAF9B, SLC7A11, SHOX2, TSSK3, DEDD, ATP2B4, PTGDS, CALCR, KANK1, MYO5B, BTBD8, SLC6A4, CD9, PDGFRA, COMP, SPATA17, COL6A2, GTF2B, PCBD1, RASAL3, DAGLA, GRM2, FCGR1A, LTK, LGALS3, HCN1, BPI, SURF1, GATA6, LRIG2, OTC, PTH2R, TWNK, DOCK1, CPA4, TFIP11, MAPT, CUL2, TACC3, ITLN2, CXXC5, H4C14, NR4A1, PLK3, MYL12B, MYF5, SCAP, BCL7A, PRKN, ATP9B, CIZ1, STAC, CD22, CYP2E1, NKIRAS1, NDC80, NAT9, TF, NDUFB9, NSMCE4A, PPP1CA, TCEAL7, CRHBP, MICU2, SNCA, SLC4A1, UBXN2B, CDC42BPG, TBC1D10B, SERPINB12, SLC9A3, CHST10, SLC6A9, MYO1G, NXF1, PTGIR, CSNK1A1, CCL3L1, RABGAP1, RPL5, HYOU1, SLU7, DRAM2, SLC25A23, EEF2K, PCK1, FGFR4, TBX2, SLC4A2, DOCK5, MACROH2A2, DHFR, LRP5, CEP43, LAMP2, ERBB4, SPRED3, ZFP36L1, NFKB1, HCRT, ENPP3, SYT11, MICOS10-NBL1, HOXA5, RASSF9, NLRC4, SEPTIN10, FLNA, PIK3R6, SPATA7, C4BPA, IL15RA, ZIC1, RAD21, SOD2, ATG4B, PTGES, EIF2B3, ATP6V0D1, RARG, KAT2A, CENPX, TNFRSF19, FGFR2, UBR5, RIMS1, CCDC25, TIRAP, SIX1, BCL6, FARSA, DNAI4, NOS1, HIP1, MYLK2, DKK1, HRC, CERS1, YY1AP1, RAB3A, PRKACA, CSF2, MEIS1, DLL4, NUDT1, FOXC1, CABP4, SCN4B, OR1S1, OCRL, CITED1, GABBR1, EIF2AK1, SLC51A, TEFM, CYP11B2, TTLL13, IQGAP3, MAP2K6, TMBIM6, CEBPE, IRAK3, ZDHHC9, PIM3, PLAGL1, VASH2, HOOK2, DAZAP2, HAVCR1, SASH3, GHRL, APOC3, ITGB8, PIK3C2A, CXADR, CLDN14, KLRC4-KLRK1, CERS6, RIN2, WNT2B, ME3, WNK4, MAPK3, RIPOR1, DLX5, PREX1, FBXO5, SPRED2, EIF2B2, GNRHR, MOAP1, POP7, DHCR24, CGA, THBS4, DCAF7, COG2, NDUFB1, LTBR, GSX2, VTCN1, HLA-DRB3, TSPAN12, NUMBL, PDC, NKD1, GABRR3, ALG13, SFRP2, MDK, CDC16, HP, DNAJB11, CRY2, TRPC3, NKIRAS2, MED25, EGR1, CXCR6, ITGB3, CTDP1, CCNYL1, HEY2, PLA2R1, RFPL1, GGTA1, RRAGB, GBA1, STAT1, CHRNA6, TRPC4, NOX3, CFAP70, CD300A, FBXO32, FBP1, PRDM10, CHRNA7, SYT3, PEX14, RNASE10, MGAT5B, DYNC1LI1, OR1L1, NTRK2, EOMES, CASP1, CHID1, HOXA7, OFD1, RIMS2, MYBPC3, NAP1L1, TRIM31, MRPS14, ZNF205, GRHL2, NPAT, TGFB1I1, PGP, GRK3, SPRED1, SLC7A3, RLF, PSG1, KCNA5, ZMPSTE24, RPLP1, TRMT10B, POTEI, PTEN, KDM3A, CCNI, LGALS9C, NCKAP1L, P4HTM, SEMA4G, FOXB1, EML2, KPTN, CDH13, ITPKB, IQSEC2, CNGB1, DLL1, PKD1, IFNG, PLEKHM1, F2, FZD3, SLBP, ANKK1, LHB, DPF1, STXBP4, CDH1, SLC6A7, NNAT, ALPK1, PRKAA1, PRPH2, ISL1, SPRY2, USP30, WNT9B, RAB8B, PTGER2, RIOK2, FBXL20, CNGA3, STAU1, PLEKHA1, PDX1, PAFAH1B1, MCM8, GP5, C1QTNF3, MCOLN1, LMOD1, CX3CR1, VASP, MAPKAPK5, UBA6, CD4, EFNA3, SLC37A4, UBB, PTCD2, DNAJC13, P2RX1, CHRNB3, TCN1, H4C8, ETS1, D2HGDH, GPR37L1, EREG, NAGLU, PTGS2, P2RX4, KIT, S1PR1, ENTPD4, CIC, DNASE2, HEY1, DBN1, TUBB, JUP, CACNA1D, SEPTIN6, KCNN2, UQCRQ, FITM1, CCL2, DCTD, LHX1, PTK2B, SUFU, ZACN, CCNA1, BAG4, NEDD4L, EFNA2, IL5, RAD54L, MAP3K20, FES, GAS2L3, FOXD1, CTNNA2, BHLHE40, DAPL1, PRKAR1A, CPNE6, RAB19, PRKCD, SPINK6, ASGR2, IFI44L, LGR6, ERC2, CST5, CYB561, MUS81, VCAN, EIF4EBP3, F11R, LILRB1, CDC42, MALT1, SLC30A5, MAPK14, PGS1, TYMS, LAT, P4HB, EGFR, KCNJ13, NCOA4, CH25H, CDX4, LBX2, PTH1R, STAR, RPS24, RPUSD1, NOS3, CCDC78, CAV3, PGM1, FZR1, CUL4B, TREM2, CRYGD, MT3, HES5, MBD2, RAB13, DYNLRB2, MYADM, SGPP1, GATA3, GCG, CHMP7, MYLK3, PTGER4, HFE, TRIM27, RAB35, RXRB, BTN2A1, C15orf62, FOXO3, MCRIP1, OR2C1, TP53, RELN, OS9, GRN, BIN1, SCIN, PLEKHA4, RBBP8, RDH16, DRD1, CDH4, CCDC69, OR2L8, PCDHGC3, KIF3B, XRCC3, LAMTOR1, TACO1, PIBF1, APOA1, SLC24A1, EXOSC1, NGFR, FTMT, FBXW4, H3C15, SAFB2, NRP2, KIFC1, FLT1, PRICKLE1, GTF2H2C_2, CTNND1, ARHGEF5, ROR2, MAPKAPK3, THAP7, KCNH2, HNF1B, DGKQ, HMGB1, IFI35, CLU, MTM1, CD36, FIS1, SLC17A7, CD84, S100A12, NUDT2, TSPAN15, CRB2, CASP9, MRPS18B, COPS8, RAPH1, CCT8, PI4K2A, TRIP6, SLC18A1, LRP6, BRMS1L, PIK3R3, CEBPG, BCAT2, GNAI3, CASS4, SLC6A13, SEC24B, TMSB10, KRT7, SLC9A7, RILP, RRM1, RASA1, DDAH1, MEN1, EDN3, SMC5, SLC2A4, SMYD1, XCR1, CDK2AP2, LPCAT3, CYP2R1, LRRK2, PPARG, TESC, MCPH1, TECTA, USP22, PAPSS2, HIPK3, MIF, SNAP25, FLOT2, FGF4, CETN1, CD1D, FBXO10, PPM1F, EPB41L3, FGF8, CEACAM1, PIK3CA, NPL, NDUFB11, CAV1, CD207, SH3RF1, UBE2N, BOC, STMN1, CFTR, SYT1, CDK2, CACNA2D3, ZPR1, GRB10, TEX101, ETV6, DDI1, NOP10, IL27, BMP6, ELP1, SEMA3A, HDLBP, MAP2K1, GRIN2B, H3C10, TGFBRAP1, CHMP6, SOX9, PSEN1, PML, MAGEA3, FXYD2, RACK1, VAPA, LGR4, BCR, FECH, COL3A1, ZDHHC21, ROPN1L, FGF13, CTTNBP2NL, DENND5B, HLA-G, DNM1L, PARP2, GABRQ, LYN, PRMT6, DDX1, IL1RAP, HAP1, PRKCA, LIG4, FBXL6, PSPH, GATA2, CLEC7A, OLFM2, MTO1, CCL3, ILF3, SLC2A13, FABP1, CHST3, KDELR1, AVL9, LTA, PROX1, BMPR2, ATP6V1G1, SETD5, SYNPO2, LIN7C, OSBPL9, RB1, CLSPN, GUCY1A2, CCDC187, CDK5R1, SMARCB1, CDSN, TERT, PROC, FHOD3, CCL21, PSTPIP1, PIK3CG, HLA-DOA, CLCN3, UBE2W, CCDC134, PTPN6, NT5M, DOCK2, PHKG2, HMGCS2, RAG1, PIANP, EIF4G2, SERPINB3, DCPS, DOCK4, CHRM4, CDC25B, SHLD2, WASHC2C, TEK, CALR, NTN3, RAB11FIP4, FERMT2, SRSF12, CITED2, CCNB3, GRIA1, GPR132, PAX8, SNX3, AXIN2, BICRA, CNPPD1, ITGB1BP1, NRARP, ATP8B1, BLID, GLDN, CAMK2A, CCL13, OPA1, FOXA1, EFNA1, CHP2, BRDT, GATA1, E2F4, SEZ6, HDC, PBK, NCBP3, SH2D4A, PLPP4, LCMT2, PRKCZ, PYURF, DNM3, HDAC6, TTBK2, KDM1A, DNAJB6, GRIK2, MLYCD, GMNN, SIGLEC10, IRAK1, TPK1, MACROH2A1, KDR, KRAS, BDNF, CD81, OTULIN, HJV, RAB11A, VPS13B, CRBN, KNL1, ERGIC3, PHAF1, NPHP4, VCAM1, GALNTL6, RSPO3, SOCS7, TNN, CRYZL2P-SEC16B, UPF2, HTT, CEP290, RPL26, KRTAP3-2, MDM2, KLHL22, NOC2L, FBLN1, CCDC88A, NR4A3, STAT6, SLC2A6, LMAN2, ZNRF4, RETN, ATP5IF1, PRDX2, MS4A7, BEST2, ATP5F1A, USH1C, CSRP3, MYO6, IFT52, MAP3K11, CCND3, SIRT1, BGLAP, FGL1, CDH22, MYOM1, DIABLO, HEXIM1, KCNN3, TCF7L2, SP1, NPPC, BAD, RRN3, PSMB7, EFNA5, NR4A2, TK1, ECI2, DRC10, EPHA4, HNRNPU, HIP1R, SLC26A7, PRR5L, BRD1, BCL2A1, ERFE, DLG1, PDPK1, GPR15LG, FAS, SLC27A2, ELF5, TBXA2R, SORBS1, FLVCR1, TIMP2, ETS2, RRAS, TSPO, OR10H1, TAFA1, SMARCD1, PTBP1, VPS16, SLC9A8, ESPNL, CDK1, PNPLA1, NDUFS5, TRMO, IPO4, ESPL1, IFNA7, GRIN3A, SENP2, CD46, CCL5, THOC5, YY1, SHQ1, ATG13, TMEM129, CHMP4C, CNOT11, NR0B2, EDNRB, TNNI3, SPON2, SPOUT1, LAMB2, PAK1, SHANK3, TGFB3, SPPL2B, IRX1, GAREM1, CXCR4, HIPK4, VPS25, TRIM8, EVX1, TCF15, GART, DEPP1, FOXP3, SRI, CDKN1C, COL4A1, GHRH, MTBP, ENO2, BBS5, COX15, SLC4A11, BACE1, XDH, CEBPB, PIGV, XG, MYBBP1A, CREB3L3, FUT9, SELP, RABEP1, LZTR1, UVSSA, F3, TMEM107, SERPINE2, UCP3, BCL2L1, DDX21, PLG, WASHC5, INPPL1, SORL1, DPP4, GAL, HLA-DQB1, MEFV, KEAP1, SLC35B3, TNFAIP3, MPI, UGCG, GTPBP2, MUC13, MYPN, COQ10B, PPP1R9B, CERS2, RPL18A, TMSB15C, GPR55, DLG4, HARS2, DYNC1LI2, EPM2AIP1, FEZ1

Column: peerj-13-20467-s006.xlsx-c5_go_v2023_2_Hs_symbols-Unnamed_149
Genes (1100): CAV3, FHOD1, HOXD3, TMSB15A, DMWD, NNT, IQSEC3, HNRNPLL, MECP2, UPF1, COL4A3, P2RX7, HCFC1, SHTN1, SYNJ1, CST3, ULK1, TIMM13, FRG1, EPS8, BCLAF1, RAB31, SEPTIN4, CABP5, CBL, TSSK6, E2F7, CD55, CRYAB, KDM2B, MAP3K7, GSN, SPTBN5, SYT4, CCL3L1, GOLGA1, USP36, SUN2, EXOSC7, FGF4, NQO1, FLNA, GALP, CDK5R1, TTLL2, PELI1, OTOP1, SPDL1, DNAJB13, TRPV1, STAT3, CRLF1, SKI, MTOR, KNTC1, MAFB, GATD1, SMAD7, TMC1, CNBP, FGF10, ROCK2, CPNE3, DLL4, FOXP1, KCNN3, IRX2, AK9, VPS28, OR2C3, CRPPA, DNASE2B, EZR, IPO5, CTTN, SLC17A8, TARDBP, CHRNB4, MAG, CGB3, MRE11, NELL1, CCL11, DDX23, ATAD1, SETD6, MT-ND5, CALR3, CCNY, USP33, ST8SIA2, NANOGP8, GAS6, GOPC, FOXA1, EFNA4, IGF1, RB1, FRMD8, TCN2, BNIP3, SLC12A2, WASHC1, KLRB1, UGT8, SERPINB4, BTAF1, UBE2S, NTSR1, TWIST1, FARSB, FOXC1, BRPF1, EIF2B4, CPA5, PKD1, EIF2B3, CALM3, ARHGEF6, GTF2H3, NRAS, SLC25A24, GRP, RTN4, RDX, SPTBN1, IL6, CASP2, PDCD5, CALHM1, PTPRC, NUCKS1, CLDN16, FGF1, CHRM5, DDRGK1, IFT57, DDT, TRMT1, HPCA, RPS25, ENPP4, OR2M2, RUBCN, H3C11, LEP, TREM2, CTDSP1, CITED2, RAB21, GJA1, PLA2G6, DNMT3L, FBXO11, NPHS1, TRPV4, BLK, ERFE, EXT1, VMP1, PXDN, MIF, PLPPR1, HLA-F, SRI, WNK1, BAG5, ZDHHC12, SEMG2, CFAP73, COPS9, SLC7A1, CUL7, RASA4, F5, DNAJB12, IFI6, PPARGC1B, PLPPR5, RIMS2, EVX1, SLC18A2, UCN, MICAL1, LCP1, MYO7A, RGS14, MYRIP, PRKN, C9, F3, POU4F1, SYBU, HRAS, DRD2, SEMA5A, NHERF1, PI4K2A, RAMP2, UQCR10, RHOA, SCN5A, FZD4, SVIP, EPB41L5, SPACA9, FBXW5, DCC, MAP2K1, NEK2, FGL2, SPX, BCL2L1, MAPRE1, CLECL1, ALG14, MAP1B, IL1B, ARB2A, CHAD, DNM1L, SLC4A2, WNK3, TTPA, CCDC136, ZNF174, DOCK3, PARP3, TFEB, CCN1, PRKD1, DDX5, ATG10, BCAR3, CCL3L3, CPAP, DEFB114, GRM5, MBD5, CERS2, NCCRP1, GUCA1ANB-GUCA1A, CHP1, SLC4A1, SDHAF2, SMAD5, TLE1, ATP5F1B, PTGS2, RPLP2, TMSB4X, GCK, DIS3L2, PTGES3, KANK2, AZU1, PTK2B, SYNPO2L, ITGB5, SMARCE1, BACE1, ZCCHC3, TCF7L2, GRIA1, METTL14, CENPV, OPTN, DMTN, COG3, TENT4A, DYRK3, MAS1, CHRNB2, MSLN, PRMT7, CEBPZ, UBXN4, FKBP4, TBATA, S1PR2, SPRY1, MARCHF1, HSPD1, GRIN3B, C4BPB, CD226, KLF4, RASGRP3, G3BP1, SAR1A, EXOSC9, SLC10A1, CNOT2, GPR65, BCAS3, TULP1, RPL19, EFHB, CHD7, PRAM1, MIS18A, RFPL2, SLC9A8, PPP1CB, KDM4C, CYRIB, NECTIN2, DGAT1, FOXE1, SPG11, RCL1, HDGFL2, CXCL10, DEPTOR, GNAQ, CYBB, CXCL6, TUBB4B, HIP1, WRN, TBC1D10C, JAK1, GRB2, PTPN1, TRIM28, NONO, SEMA4D, STUB1, PDE4B, SOD2, HLA-DQB2, CSKMT, SLC8A3, MN1, TSPAN6, CDK5R2, NDUFC1, SMARCC1, RARG, GP9, CYFIP1, VPS13C, TBX3, SEPTIN11, FXYD3, TCIRG1, PTH, PRKCE, SEMA3E, DRC9, HAND1, UPF3A, MAPK7, MTR, TSG101, H3C2, LRIG1, DNAJA1, NKX2-5, BDNF, SLC2A9, ZBTB7A, CCL14, MEF2C, MMP2, GUSB, NMD3, SIRT1, MYOC, HDC, MBLAC1, NAGLU, ARRDC4, MAP3K21, CEBPG, HESX1, KDM3A, PDCL, ISLR2, TREX1, ULBP3, SLC6A8, SNX18, CD209, LILRB4, C2CD4A, INHBA, RAD50, KARS1, KRT20, NPR1, PIGY, RAC3, CDC42, PPAN, CYP4F11, MMP28, DAZAP2, MCM9, CRHR1, ROPN1, PI4K2B, TRPC6, GCH1, TGFBR3, CRYGN, APP, TONSL, YTHDF3, CCNB1IP1, DOCK5, LMOD2, MYF6, SNAP91, CCL26, PIM3, PMAIP1, MYCBP2, UBE2N, NLRP10, PRKACA, LILRB1, GATA3, C2CD5, SDC4, CHMP1A, PYGL, SPMIP10, CD36, TIMM50, BCL2L2, LARGE1, NR4A2, CAMK4, PEG10, RAB8A, DLC1, LAMP3, BHLHE41, CD7, PGP, CAV1, ATP8B2, CHMP3, TMBIM1, EIF4H, HMG20A, ENTPD7, GHRHR, CYB561A3, ST3GAL1, ATP7A, MALT1, MYO10, E2F1, OLFM3, MUSK, XRCC5, RPGR, ITSN1, CRIPTO3, USP17L2, STAT5B, CIITA, KCNE2, PLAUR, EVL, MAD2L2, SSH1, CREB1, LAMC3, HLA-DOB, SLC7A4, CAPN2, PARVA, FOXRED1, TEAD1, LIN28A, ITCH, CDC25C, COL4A2, LRP6, HMGB2, CACNB4, PDK4, MAEL, TLR4, ELP2, MYH11, THY1, EGFR, MICU3, RBSN, SIDT1, P2RX2, NAALADL1, PTGER4, DHPS, WT1, SH3YL1, SLC24A2, HLA-G, PRPF31, ZFP36L2, RRM2B, CEP295NL, PSEN1, SLC9A9, NOS2, FIGNL1, RPS27A, SLIRP, HCN2, DOCK10, RAB1A, DKK2, PROX1, KCP, RDH5, TLK2, CCDC78, EFNA1, HEXA, PEX2, GSTP1, GAL3ST1, AOX1, CAMK2B, DAZ2, TNFAIP3, XBP1, TAFA3, NUDT5, NCSTN, RIGI, KRTAP3-3, GNGT1, FCER1G, ALPK2, UBXN6, CDH15, NETO1, HJV, POTEJ, GDI1, HR, MKI67, CTH, ITGAM, ATR, CEACAM20, CDC20, FDX1, WDFY3, TMSB4Y, CLDN18, GBP5, PYHIN1, CDKN1A, SCGB2A1, EFNA5, WNT4, MRPS18C, CDC45, OS9, RBM46, CLK4, BIN3, RAG2, FGFR1, KRT71, COLEC11, TFAP2B, LILRB2, FOCAD, DDX11, CGREF1, CER1, STARD3, TRPM4, LFNG, SHARPIN, FOXO3, EFNA3, RRAGC, PIKFYVE, MTLN, GPRASP3, CD300LF, PDX1, TGFB1, GBX2, CIB2, RIMS3, ZIC3, COXFA4L3, TRAF6, SHH, SLC6A9, NLRP1, COL6A3, GPS2, GCDH, CDH5, AXL, CATSPER3, ERN1, PCBD2, SPINK7, MT3, PREX2, EGR1, CNGB3, CDC42EP2, TSSK2, CD40, SSNA1, RNF128, CTNNA2, NDUFS6, SLC35B4, SHANK1, BHLHA15, NRTN, EPHA4, BRAF, STAG1, KCNB2, PTCH1, BACE2, COMMD1, DPF2, EIF2AK2, PRKDC, ZNF326, PEX13, BRF1, PRKAR1B, SLC30A10, IL25, SYT7, GRB14, MMP16, RAB3A, NTRK3, CALCR, LIPC, CDR2L, DLGAP2, WDR45, PRKCD, PDIA3, CEP85, IFIH1, CDH23, FADD, CDK5, PAF1, NDP, FABP2, CTNND2, CCND1, MYO18A, ATG14, ATP6AP1, RPUSD2, PLA2G4B, PHB1, GABRR1, DAGLB, SLC30A6, HLA-DRB4, NUMB, GPAT4, SH2B3, CYP2J2, SEC24C, EP300, CX3CL1, IL3, PDGFA, GRIN1, P4HB, CCL1, NCOA1, THOC1, FOXJ2, TECTB, RBBP7, DTX3L, VAMP7, SIRT6, DHCR7, SYNCRIP, SLC6A15, CSMD1, RC3H1, SCARB2, HLA-A, FGFR3, OR1L3, CD84, MMP14, PRKAA2, LPCAT4, BCL7B, HINT2, VDR, LAT2, DPP10, RAF1, PTPRN2, DBF4, PRAP1, LRRK1, IL27RA, MLEC, FKBP1A, CD9, BMPR1B, WNT1, PLCG1, CSNK1A1, CHST11, TH, C3, NTRK2, DYNC2H1, CETN2, F2R, KCNJ14, SFRP1, MCU, ITPR1, PWWP2B, DPYSL3, CD86, PKDCC, ILRUN, RGN, IRAK2, PSMC2, MAD1L1, TNFSF11, EXOSC10, IGFBP4, CHMP4C, MAP2K2, FAM81A, CDK3, USP9X, KCNH6, ILF3, FGF9, PTPN6, IL18, RAD18, ATP6AP2, IHH, PGF, EPHA7, CDA, SHLD1, ATP6V1A, SLC51B, H4C15, CD2AP, FBXO2, ICAM1, RPS6KA2, CHRNA7, FECH, PPP1R9B, ZNF580, SHLD3, NKIRAS2, ZMYND8, ATP6V0D2, NUP107, TNFRSF12A, DDX1, CDC14A, FFAR4, EIF4ENIF1, CEBPD, MET, LPO, CALM1, EVI5, TTC21B, PDLIM5, CEP44, NOX4, HLX, TP53, KCNB1, MRPS23, BBS7, RUNX1, CFDP1, CEP63, CD300A, GRIK3, DCTPP1, PCDH15, OTX2, RNF212B, EPHA2, RAPGEF4, ESR1, NDC1, F2, FGF13, PIGU, BLM, DDI1, FCGRT, PCDHGC4, WRAP73, ATG5, NDUFB10, CCDC39, INSIG1, CRHR2, FBXL7, NPR2, SPI1, EGF, PIK3CB, HSF1, DIABLO, THUMPD1, CD1E, CYP39A1, LHB, SLC35C1, CSF1, PTK2, KIT, NKD2, CTSS, NRBP2, LEF1, TOX, CHMP7, YIPF2, GRIN2C, FRMD4A, SOST, ZEB1, GHR, GATA1, RASGEF1A, KCNN4, LPAR1, ELK1, TNNT1, MYMK, LRPPRC, DCAF8, CACUL1, PBX1, LHCGR, GAD2, MACROH2A1, PRLR, ETFA, DNAJC5, KLRD1, PRKAR1A, STAU2, APOA2, CHMP5, ATP2C1, RACGAP1, BECN1, SLC27A3, HAS3, BTN2A2, GTSE1, SPTBN4, ISG20L2, CDY1, GGCX, SMC6, TTC8, BPIFA1, BRCA1, PDE7A, FKBP8, PPM1L, PSG11, LRRK2, VCP, CDK9, JAK3, DACH1, CLASP1, TRIM34, VPS51, RPS6KA1, OBSL1, COL3A1, MAPKAPK5, FOXP3, KCNA5, ITGA11, KNSTRN, HOXA7, KEAP1, DLL1, NAP1L2, CUTC, MTM1, NTRK1, DOLK, MYO5C, FGF21, DAG1, CSNK1A1L, CD93, CDC16, SMNDC1, H4C9, CXCL12, SERPINB13, GPER1, DEDD2, SLC30A1, B4GALT3, DFFB, CCL22, SYT10, THOC6, PEAR1, JPH4, TIE1, VPS18, SOX9, KIFC2, YAP1, SERTAD2, HOOK3, NBL1, LRRC8A, NUF2, DROSHA, SNX5, SERPINA10, COX4I1, NOG, OR10H2, KIRREL1, NEURL1, PTPN3, DOCK11, STC1, HADH, EMX2, RTKN2, SOD3, EDNRA, PPP2CA, PRKCB, CLU, METTL3, CLDN15, PIK3C2B, CNIH2, BEST3, NFE2L2, SRSF3, JUP, CCNA1, TNXB, STAP1, COL4A1, PTGES2, SIX4, GAS7, SPRED2, VDAC2, CCNDBP1, MDK, NT5C1A, TAOK1, HIP1R, GRM3, CST7, LTA, CIB1, TBX21, FANCC, PDE2A, SNX30, PGLYRP1, PLPP5, KIF3C, PPP3CA, NPM1, COQ2, SEPTIN7, SOX7, MESP1, FBP1, GAB2, CCL24, STK11, DLX1, GUCY1B1, RXRG, HNF4A, USP24, MDM4, PRMT2, CCK, PALS1, IFNA8, IRAK1, FXN, CARTPT, KITLG, CPT1C, BAIAP2, CES1, SLC6A6, OR1S2, MUC2, DYNLT1, PKD2, HEY2, SGF29, MFHAS1, ITPR2, CASR, CACNA2D4, RNASE2, EGR3, TBX5, TYR, RANBP9, PRDM11, HP1BP3, HSP90B1, NDUFB2, GRK2, CHD3, NDFIP1, FITM2, TFAM, NYNRIN, SUMO1, NABP1, PNPT1, SP7, ROPN1L, RPS27L, PCYT1A, LSM1, SOX2, NOP14, KAT5, ATG4D, MYZAP, RNMT, CCL3, FUT3, FGF23, CCDC88C, HEYL, H2AX, MST1, BRINP3, BMP7, MYC, BRD8, GLI2, MDGA1, CCDC22, PPP2R1A, SH3RF2, GTF2H1, BRD7, DEFB130B, RABEP2, KNL1, CACNA1E, SORT1, ING2, ID4, DDI2, EHHADH, RNF31, PIK3R1, SEMA4C, HNRNPA0, PLIN2, BCHE, TICAM1, DNM2

Column: peerj-13-20467-s006.xlsx-c5_go_v2023_2_Hs_symbols-Unnamed_150
Genes (1091): NR1H4, DDX24, PI4KA, METTL14, KLF7, DOLPP1, FBXO17, PLCB1, HLA-DRB5, PTPN13, BIRC5, H4C16, CDC42EP4, SGO1, CHRNB2, BAIAP2L2, BGLAP, CDH23, CELA1, HMGCR, COL6A5, GTF2I, PPP1CC, NEK7, RASL10B, RAB1B, NUMA1, GCKR, PCNT, CCNE1, BCL7C, ERN2, KNTC1, SLC6A8, PLXNB1, MAD2L1, CALHM2, CDC20, PPP3CB, EZR, SMAD3, CACTIN, DLL4, TRPC7, PEX13, NT5C1B, APAF1, INS, SREBF1, ITGB1BP1, EPHA4, PMP2, TTLL5, PDE6A, METTL16, CKAP2, DOCK7, FLII, ZDHHC12, CHMP5, CGB7, THOC7, SMAP1, PRUNE1, ITSN2, TLE2, MTRR, TEAD3, LAMTOR1, EHMT2, SLC31A1, LGALS9, EPHA2, SOX6, PRKG1, TLR9, CDK5RAP1, HOXA9, SLC4A3, ST8SIA3, SIRT1, CCNA2, LGR4, CSNK1A1, PTPRO, CERS3, KLF1, TENT4B, GJA5, SYK, CUL9, PITX3, SAFB, PTK2B, XKR4, CCND2, VRK1, CSPG5, SFRP2, CAMK1, BAG6, STK11, NMI, MYO6, GDF2, G3BP2, CD36, ITGA7, KCNE2, TGFBR3L, SKI, HSPH1, PTPRF, APOA4, MSX2, DICER1, SALL1, DHX29, SAR1B, HPGD, PI4K2B, IL1A, THOC1, CYB561A3, ZHX3, STAC, KCND2, IQUB, ALG2, SLC8A1, TRIM31, OR2M3, PIK3C2G, CALM2, SEMA5B, SCGB2A2, HNRNPM, FGF23, LILRB2, NLN, FGF2, SCARB1, MALT1, TRIM67, STAM, COX4I2, KRT72, SPOUT1, LIN28B, LPGAT1, IL6R, CLP1, HEG1, KLRC1, P2RX3, TMEM168, LARGE1, RAB5A, N4BP1, TFF1, TNFRSF11A, PRKCB, VPS13D, PRKCQ, RIMS4, MICA, CD72, RPS6KA3, NUGGC, ZNF415, HIRA, HSBP1, CFLAR, FGR, PLEKHA4, CFAP74, YY1, STARD4, HSPA1A, ELAPOR1, SEC24D, HOXA5, IER3, PPP3CA, HAVCR2, IFNB1, NBR1, HOXA13, C2CD4B, OLIG2, GBP1, MTDH, MEF2D, FZD5, CEP41, RB1, MADD, ZNF207, OCLN, TRIOBP, CD40LG, HLA-G, CASP3, BRD7, UBA52, GHRHR, CSNK1D, CNOT1, DNAJC6, ODAM, TTBK2, MYCBP2, DHRS11, PTPRC, EGF, HSPA8, MAP2, FMN2, CHST12, RASAL2, IRAK3, TNIK, FAF1, HPCA, HLA-DRA, STAG2, ITGA2, PCMTD1, NRAS, VAV1, NEK6, SPINK8, HTATIP2, SUMO1, MCMDC2, MAS1L, NDUFA13, CHRNA9, RSPO3, PHF19, TMEM175, HLA-DPA1, GJC2, BRMS1, SPRY2, KLHL25, LAX1, RRAGD, KDM5B, NCAN, GCG, TACC1, SLC4A8, CERT1, SLC35H1, ATP6V0D1, BEGAIN, DLX3, TNIP2, PRICKLE4, CCL11, MTMR14, CLNK, NEUROG3, CAMSAP3, ZNF350, RAPGEF4, RICTOR, CEBPE, PRPF38A, COMMD1, FER, FOXO4, POU4F2, PF4, PSMC3, OSBPL5, FECH, SLC35D1, RCAN1, XPA, COQ3, LRP1, PKD2, DOCK10, INSIG2, PRKDC, CBLB, TBC1D14, NDUFB2, CLASP2, AKR1A1, ATG14, CDC26, ENO1, CHRND, THOC2, CD8A, BCAS3, SLC18A3, GRM6, FAM110A, NOP16, FOXJ3, CCL23, CFTR, CRKL, PTPRS, FGF8, SLC30A8, PCDHGC5, ZNF764, EIF4G1, BRPF1, KLF2, TMC2, PRKAR1A, DKC1, HNF4A, CLIC2, SLC39A1, TRAF3IP2, TJP1, COP1, DCAF7, SDE2, WRN, SIRPA, TMA16, PGLYRP1, FGG, RFPL3, MOSPD2, SLC20A1, BCKDHA, SLC6A16, RPS10, NPR2, TFB1M, SRRM4, ATP7B, CDC6, FBXO45, DYNC2I1, PDCD10, SERPINB2, PDE7B, ESRP2, PIK3CD, TFAP2D, DDX21, RNASE3, GYG1, CD58, CBY1, BCKDHB, CLU, WASHC5, BRD9, CACNB1, CCL3L3, PRKD1, ETFB, SPAG16, GRM4, CD34, MIS18BP1, IFIH1, TTLL1, CLDN16, SHLD2, PDE8B, IRF1, CEP55, FYN, KDM5D, CHRNA10, COG7, RASGRF1, KAT2A, FFAR4, CINP, DMD, CYBA, NHERF1, FOXP3, CCM2, ALPK3, CDH24, HSD17B1, GUCY1B1, CIDEA, REXO1, COL4A3, NLRP10, NDUFS7, TNNT3, FOXA2, PIK3R2, CELF3, IRX3, SPMIP6, DEPTOR, CARD11, F2RL1, ORAI1, NR0B2, SLC7A5, E2F1, DGAT2, APPL2, ATG101, ESRRB, GCHFR, SNX4, FBL, GPM6B, BACE2, S100A8, DYNLT2, CDH17, KCNJ15, SLC9A1, COG4, CRYAB, NFE2L3, CXCL11, DKK3, FAP, SETD7, SRSF4, NEDD9, SERTAD3, CCDC88A, LRIG3, KCNB1, NDUFC2, PLPPR2, ITGA4, MYD88, RASA4B, USP25, C9orf72, ARRDC5, NKG7, NPVF, IER3IP1, NABP2, PDCL2, QRICH2, EPHB4, UBE2V1, NODAL, RINL, FUT4, GTF2H4, BRDT, SMARCA4, SH2B1, WNT11, ATP6V1B1, PSME4, SCFD1, B4GALT5, MBP, KLHDC8B, TUB, DOCK4, LSS, UFD1, HMG20B, NKX2-5, DPP6, STXBP3, PTGES3, C10orf88, CCL4, SRXN1, CEP120, ITGA3, PTK7, KLHL10, TIMM17A, LIPE, DTX1, FGFR1, EIF2B4, SH3RF2, MLST8, CYP4F12, LSM10, SOCS1, BMPR2, FRG1, BPIFA2, CDA, CATSPERT, IL26, TYMS, MYO9A, ENG, DSTN, ZPR1, CTSZ, EPHA8, KCNQ1, EVA1A, ITPR3, MEGF8, SEMA5A, MAS1, GZMB, CRB2, HIF1A, PTPN11, FOXC2, VAMP8, MOGS, RPS15, ATP5F1C, TMSB4X, LCMT1, C5, DNM2, GRM2, JSRP1, HAP1, RBM10, PEF1, UMOD, IL31, NOD1, MDK, CCL15, CD40, TFPI2, SDHB, TRIAP1, BABAM2, CAMP, LRRK2, SMYD2, ULK2, CPA4, EPAS1, NDC80, MDM2, EIF2B5, ZAN, LAMP2, RIMS3, TAF1, RABL3, KCNE3, ECE1, HCN3, CYBRD1, SPP1, RNF14, MAPK1, KLRK1, DCXR, PKD1, TBC1D30, SNX5, NKD2, MYO7B, SEMA4D, GATA6, DNAJB1, MAFF, DDX25, COLEC12, AZU1, FARP1, PSMA1, FKBP1B, NLRC3, NAA80, GRIA2, SEPTIN12, GLB1, CRHBP, OR2D2, MYO1B, DNAJB13, CERS1, CRYGS, E2F8, PLCE1, GCNT1, PRKAR2A, SOSTDC1, FAM107A, BCR, DAB2IP, CCL26, RAG1, HCFC2, SMAD4, EIF2AK4, RPUSD3, SLC22A1, CLDN5, TMLHE, SLC7A10, SYCP2, TFDP3, ROPN1B, VAC14, PDPK1, TUNAR, STMN2, INHBB, WNK4, HMGB1, PSD, HSPA5, VPS33A, NRIP1, CD28, RP1, MYH9, ME1, POLA1, CANX, CHRNA7, HASPIN, SERPINA1, CDK5R1, CXADR, PTH, CDH6, OSR1, CIB2, ITPR2, FLCN, KCNIP2, CACHD1, CCN3, TRMT10A, PTGER4, S100A1, SNCAIP, FZD1, RBM15, DMTN, CYP4A11, CDC42SE1, ATOX1, CDKN2B, SOAT2, GRHL2, ATG9A, CAV2, KDM4C, CYP3A4, LIPG, CSDE1, BRPF3, H6PD, NCOA3, CREBL2, CSTA, NR4A2, NPRL2, CACNA1G, IL1B, RUVBL1, HMCES, NOS1, FTSJ3, MYL2, PDGFB, CCDC42, GABRR2, DNAJC16, DCST1, SIDT2, HAMP, CALCRL, XRCC6, MIDN, SOX9, ISY1, SHISA6, MLH1, TREM2, FBXL8, TMC6, CHEK1, TSPO2, CHD4, BICDL1, NCOA2, RASAL1, GDF10, RPS26, HEXB, SLC25A25, KIT, HGD, FLT1, CCKAR, NADK, TEKT1, GRID2, MUC4, ATP8B3, EPHA5, MT-ND6, PALB2, FCGR2B, HAPLN2, UACA, SMU1, HCRT, PDE4D, GATM, SLC39A2, SGCD, PLPP6, CGRRF1, CYP26B1, CHMP6, SOX1, RUNX2, PTPRJ, PTGS2, ITGB6, GADD45GIP1, RCSD1, ZBED6, DNAL1, TBCD, SMG1, KIF4A, IL10, BMP6, PPP2CA, MASP2, TTI1, SYT5, TTLL3, PLA2G10, GRIN2D, CCDC40, THBS1, CTNNB1, CGAS, TMSB4Y, MTURN, DDX51, RPL21, CPA6, EFNA4, DPF3, COL5A1, DYNAP, CAD, DISC1, ZNF827, TRIM38, TENT4A, JUNB, TESC, RSPH1, PRDM12, RAD21, IKBKG, OAS1, FBXW7, GREM1, EZH2, OLA1, FBLN2, DBF4B, KDR, DDI2, PLG, CDK5RAP3, SMAD7, CD86, GRIP2, PKLR, NAGLU, HPSE, CTC1, GHRL, OR1L4, SYTL4, SPRED3, IFNG, DSC3, FPGS, RDH8, SETBP1, BBS9, LILRB4, FXYD4, RCC1, CHAF1A, PPP2R1A, PCYT1B, CHD7, ZP3, DRD2, P2RY6, KCNB2, DACH2, TACR1, CCNB2, FANCD2, DNMT1, ATR, PIN1, SLC6A9, CUL5, WIPI1, WASHC2C, OR2A1, STRIT1, SLC5A8, SYNJ2, P4HB, CES2, ATP6V0E1, ST3GAL2, FHOD3, CYBC1, LYN, NR4A3, NOL8, MRPS2, H3C12, COQ8B, NTSR1, MARK1, DAZ3, BEST4, GRB2, VDAC1, PTGFR, ECPAS, DELE1, SHANK2, IL33, HSF4, IL23A, RGS2, EVX2, EGLN2, RPE65, CXCL10, OPHN1, TARM1, PGLYRP2, OGFOD1, DNMT3A, DFFA, CDK4, GABARAP, GPNMB, RRAS, EXOSC8, YWHAZ, NDUFB3, PLXNB3, FBXO7, GUCY2C, SH3YL1, IST1, VAPA, PEX5, CCL5, TNF, MAGEA3, CASTOR1, TWIST1, HAT1, CATSPER4, GATA4, DEFB114, HADHA, ARHGEF7, SLC9B1, DEFB1, EFNB3, GOLGA2, MRNIP, LMTK2, UCP3, CDC20B, DCDC2, OLFM1, PYCARD, RACGAP1, RASGRP4, EIF2AK3, PRKD2, BMI1, COLQ, DNAI2, CCR6, XCL1, HLA-B, FGFR4, OPTN, MC1R, SLC4A4, VAMP2, EHMT1, SLC27A4, LYL1, MAPRE2, CLCF1, SLC30A1, GNGT2, LRP8, PSG2, THUMPD2, PGAM5, GRINA, CNOT3, HSP90AA1, WWTR1, MIF, SERPINB9, TSPAN4, RC3H2, RABGAP1, CDC42, CHGA, TGFB2, SLC34A1, CD300LF, GAL3ST2, CSNK1E, RARA, ATP2C2, S1PR3, TMF1, SCYL1, SIN3A, POLR2G, PRMT1, F11R, PTPN2, MYH6, SQSTM1, SERPINB3, TOPBP1, LMOD3, MAP3K3, GFAP, NEDD4, MTPN, CX3CL1, CDY1B, CITED2, DBNL, NDP, GP1BA, MAP2K2, CD24, SMC1A, TNKS, PIGZ, SENP1, NAGA, LHCGR, RHBDD1, NOX5, PTK2, UQCR11, SRF, ATG16L1, RAB8A, RAP1GAP, ROBO1, KCNQ3, C4A, FHL1, SYT7, TBX5, CNIH3, SLC9A9, KIRREL2, DDX3X, CCL3, GDA, SH3GLB1, CDC42EP3, LRRN4, SULT2B1, ELP3, MYOCD, NCAPD2, TICAM2, NLGN1, HIVEP3, RFLNA, TRIM71, FOXF1, FGA, BMPER, KRTAP4-1, PHKG1, DDR2, PIF1, YIPF6, ATRN, TBX2, CDKN1B, TXNDC5, TRPA1, PARP1, MFNG, NOS3, UBTF, SLC4A10, PRELID1, TNFSF10, SMARCC2, BAMBI, UVRAG, NOL3, GPBAR1, NAP1L3, MARCHF8, EFNA5, GLI3, DOCK11, EXOSC2, STAT2, PEDS1, NOP53, CEACAM3, ELK3, CD22, UPF3B, PTPN22, WNT5A, TMSB15B, CRHR2, SMCHD1, NF1, MECP2, PKIA, PPARG, USP47, PKDCC, H3C3, NRP1, REC8, DPYSL3, KIF25, IFT74, MMP2, SERPINA5, RUFY3, MED1, GNAT1, SSTR3, BCL2L10, GHSR, SRC, CCDC28B, JCAD, CYB5R3, HRH3, DTNBP1, BOC, NUPR1, BDKRB2, MAP2K5, CSF1, OSMR, TDO2, OR10H3, MAP2K4, PDZD7, NELL2, WNT2, PECAM1, PARD3, PPIF, CTDSP2, F7, EMX1, HAND2
